Paper: PMC12888920
Gene lists read by software from the paper's tables and supplementary files (Rummagene). Names were converted to human gene symbols, whatever the organism studied; row order is not kept.

Column: pwaf063_supplementary_data.pdf-3-Gene
Genes (33): G6PD COL5A1 COL4A2 DCAF7 SERBP1 NIT1 KRT5 PTPN11 KRT10 LGALS8 NUCLEOLIN GALNT16 LYZ PLOD3 KRT76 TGM2 ITIH5 FBXL15 XRCC6 LZTR1 OCA2 IGFBPL1 COL4A6 MMP12 MMP9 MMP14 KRT8 TPI1 LASP1 SEMA3A P4HB EXT2 MMP2
